Paper: PMC6520293
Source: Rummagene, which extracts columns of genes from supplementary tables. Genes are given as human symbols even where the study used another organism, and not in the table's order.

Column: BRB3-9-e01250.nxml--Gene
Caption: identified as causative for RTT phenotype (classic or variant) (Ehrhart et al., 2018; Table **5**)  New causative genes identified in the last few years as causative genes for RTT phenotype (review of recent literature)SMC1ATBL1XR1GABRDSCN2ASHANK3SCN8A, IQSEC2WDR45JMJD1CSATB2GABBR2IQSEC2, KCNA2ANKRD31, CHRNA5, HCN1, SCN1A, TCF4, GRIN2B, SLC6A1, MGRN1, BTBD9, SEMA6B, AGAP6, MGRN1, VASH2, ZNF620, GRAMD1A, GABBR2, ATP8B1, HAP1, PDLIM7, SRRM3, CACNA1ITCF4, EEF1A2, STXBP1, ZNF238, SLC35A2, ZFX, SHROOM4, EIF2B2, RHOBTB2, SMARCA1, GABBR2, EIF4G1, HTTPWP2, SCG2, IZUMO4, XAB2, ZSCAN12, IQSEC2, FAM151A, SYNE2, SMC1A, ARHGEF10L, HDAC1, TAF1B, KCNJ10, CHD4, LRRC40, LAMB2, GRIN2B, IMPDH2, SAFB2, ACTL6B, STXBP1, TRRAP, WDR45, SLC39A13, FAT13, IQGAP3, NCOR2, GABRB2, TCF4, GRIN2AGRIN2B, GABBR2, MEF2C, STXBP1, KCNQ2, SLC2A1, TCF4, SCN2A, SYNGAP1, CACNA1I, CHRNA5, HCN1STXBP1CTNNB1, WDR45SCNA1
Genes (10): GABBR2, GABRD, JMJD1C, SATB2, SCN2A, SHANK3, SMC1A, STXBP1, TBL1XR1, WDR45
